Paper: PMC13727896
Source: Rummagene, which extracts columns of genes from supplementary tables. Genes are given as human symbols even where the study used another organism, and not in the table's order.

Column: ACEL-25-e70795-s001.docx-13-Antibody
Genes (9): ABCD1, ABCD3, ACAA1, ACOX1, EHHADH, HSD17B4, PEX19, PEX5, TCEAL1
